Paper: PMC6104457
Source: Rummagene, which extracts columns of genes from supplementary tables. Genes are given as human symbols even where the study used another organism, and not in the table's order.

Column: main.nxml--Unnamed_0
Caption: to account for potential variation between samples, all allelic frequencies detected are summarized in **Table 3**  Allelic frequencies for mutations detected in recovered plasma tumor DNA samples before and after BAmSeqGeneMSH6PIK3CAMLH1EGFRFGFR1
Genes (5): MSH6 MLH1 PIK3CA FGFR1 EGFR
